Paper: PMC6357898
Source: Rummagene, which extracts columns of genes from supplementary tables. Genes are given as human symbols even where the study used another organism, and not in the table's order.

Column: ott-12-869.nxml--mRNA
Caption: mRNA expression. The amplification of genes was carried out using the primers shown in **Table 1**  Sequences of qRT-PCR primers used for mRNA analysisCENPKβ-actinYAP1NUPR1RELBTEADCTGFCYR61
Genes (6): RELB CCN2 CENPK YAP1 NUPR1 CCN1
